Paper: PMC3990548
Source: Rummagene, which extracts columns of genes from supplementary tables. Genes are given as human symbols even where the study used another organism, and not in the table's order.

Column: pone.0094868.s004.xlsx-S4_salmon_network-From
Caption: of salmon module (Figure 4, the Excel file of the map was provided in **table S4**)  The gene interactions in the salmon module. (XLSX)  Click here for additional data file
Genes (90): AAAS AHCTF1 ALG8 ANKFY1 ANLN ARSB ATAD5 BLMH BRD8 BRD9 CAND1 CCDC77 CDC25B CDK5RAP2 CENPI CENPU CEP85 CHAF1B CHTF18 CNIH1 CNIH4 CNPY4 CNTROB CTCF CYB561A3 CYP20A1 DHRS7B DONSON DSN1 DUT EED EXOC4 FADS3 FAT1 HNRNPL HSD17B8 IFITM3 INCENP IPO11 IPO9 L3MBTL2 LEPROTL1 MACROD1 MAD2L2 MAGED1 MBOAT7 MCM5 MLH1 NFE2L2 NSUN6 NUDT6 NUP160 NUP205 NUP85 NUP88 PABIR2 PCSK7 PHLDA3 PITRM1 PLP2 PNPO POLD2 POLE POLE3 POLRMT PPWD1 PRAF2 RABGAP1L RBMX RDM1 RECQL4 RHBDD2 RUMY1 SEPTIN10 SFPQ SGO2 SLC66A3 SMAGP SMARCC1 SMPD4 SPCS1 TAF5 TMEM209 TMEM97 TMX2 TOR1B TROAP UXS1 VKORC1L1 XRN1

Column: pone.0094868.s004.xlsx-S4_salmon_network-To
Caption: of salmon module (Figure 4, the Excel file of the map was provided in **table S4**)  The gene interactions in the salmon module. (XLSX)  Click here for additional data file
Genes (90): AAAS AHCTF1 ALG8 ANKFY1 ANLN ARSB ATAD5 BLMH BRD8 BRD9 CAND1 CCDC77 CDC25B CDK5RAP2 CENPI CENPU CEP85 CHAF1B CHTF18 CNIH1 CNIH4 CNPY4 CNTROB CSE1L CTCF CYB561A3 CYP20A1 DHRS7B DONSON DSN1 DUT EED EXOC4 FADS3 HNRNPL HSD17B8 IFITM3 INCENP IPO11 IPO9 L3MBTL2 LEPROTL1 MACROD1 MAD2L2 MAGED1 MBOAT7 MCM5 MLH1 NFE2L2 NSUN6 NUDT6 NUP160 NUP205 NUP85 NUP88 PABIR2 PCSK7 PHLDA3 PITRM1 PLP2 PNPO POLD2 POLE POLE3 POLRMT PPWD1 PRAF2 RABGAP1L RBMX RDM1 RECQL4 RHBDD2 RUMY1 SEPTIN10 SFPQ SGO2 SLC66A3 SMAGP SMARCC1 SMPD4 SPCS1 TAF5 TMEM209 TMEM97 TMX2 TOR1B TROAP UXS1 VKORC1L1 XRN1
